Paper: PMC13816441
Gene lists read by software from the paper's tables and supplementary files (Rummagene). Names were converted to human gene symbols, whatever the organism studied; row order is not kept.

Column: IMT2-9999-e70198-s002.xlsx-Table_S6-Table_S6_List_of_462_autosomal_genes_with_significantly_different_PLW_between_SLC_and_LSC_embryos
Genes (366): ABL2, ACAD11, ACER1, ACSM5, ADAM12, ADAMTS10, ADAMTS18, ADAMTS20, ADCYAP1R1, AGL, AGMO, AGPAT4, AGT, AGXT, AKAP10, AKAP12, AKT2, ANGPTL3, ANO1, AP4E1, AP5M1, APC, APOB, ARFIP1, ARHGEF10L, ARID1A, ARID5B, ARNT2, ASAP1, ASRGL1, ASS1, ATG10, ATG16L1, BARD1, BECN1, BEGAIN, BMP6, BRAF, C2CD2, C2orf76, CANX, CAPN10, CASD1, CASP3, CCDC158, CCDC80, CCN2, CCNY, CD101, CDC42, CDC7, CDH8, CDK6, CEBPZOS, CENPC, CFLAR, CLCC1, CLIC4, CLINT1, CNKSR3, CNOT10, CNTN1, CNTN3, COL24A1, COPS7A, CPB2, CRTAP, CS, CTPS1, CWF19L2, CYCS, CYP2U1, CYP4V2, DACT3, DBI, DBN1, DCAF10, DDHD2, DDX31, DENND2C, DENND5A, DGKB, DGUOK, DHODH, DLGAP1, DNAJC3, DPM1, DTNBP1, ELAVL3, ELL2, EPB41L4A, EPB41L5, EPRS1, ERAP1, ERI3, ERP44, ESPL1, EXOSC10, EXOSC7, EYA4, F5, FAM133B, FAM193A, FAM221A, FANCG, FBXO10, FBXO42, FCHO2, FEZ1, FEZ2, FGF12, FMO1, FNIP1, FOXP2, FRMD5, FSD1L, FUBP3, GAB2, GALNT1, GLDC, GNAI3, GNB1, GNG12, GRIN2D, GRIP1, GRK5, GSG1L, GSTM3, GTF3C1, GVQW3, H2BC5, HIBCH, HMGCR, HNRNPDL, HOMER1, HPX, HSD17B12, IFT74, IFT88, IGF1R, IGF2, IGF2R, IGFBP4, IL17RA, ING3, INTS7, INTS9, ISM1, ITFG1, ITGA8, ITM2B, JAM3, JPT1, KCNB2, KCNH8, KCNJ6, KCNQ1, KCNQ3, KIAA0825, KIDINS220, KIF3A, KLHDC10, KMT2E, LAMA4, LAPTM4B, LGR4, LIFR, LIPC, LMNB1, LRRC7, MACO1, MANBA, MAP3K12, MAP3K5, MAT2A, MBNL1, MDGA2, METTL14, METTL25, METTL6, MGAM, MGME1, MICALL1, MINDY3, MKNK1, MMD, MPZL1, MRM2, MRPL38, MTHFSD, NABP2, NADSYN1, NALCN, NAP1L4, NARS2, NDUFB9, NEDD9, NELL2, NFATC3, NFXL1, NMI, NMNAT1, NOL9, NPR3, NRDE2, NRSN1, NSUN6, NT5DC3, NUB1, NUP107, NXPH2, OAF, ODAD2, OSBPL10, OSR2, OTUD3, P4HA2, PAK1, PARD3, PATJ, PATL1, PBLD, PCDH9, PDCD6IP, PDE10A, PDE4B, PDPN, PHACTR4, PIEZO2, PIK3CD, PIK3R6, PIN1, PKHD1L1, PLCB1, PLCE1, PLEKHD1, POR, PPA1, PPP1R9A, PRDM4, PRKACB, PRKCA, PRL, PRMT7, PROSER1, PSIP1, PSPC1, PTBP3, PTN, PTPN2, PTPRB, PWWP3A, QKI, RABEPK, RAD23B, RAD50, RALB, RAPGEF6, RB1, RBPJL, REXO5, RFX2, RHCE, RHOA, RNF169, RNF182, RNF19A, RNF216, RP9, RPP40, RPS6KB1, RSF1, RSPH3, RUNX2, SCAF8, SCAI, SCN10A, SEC23IP, SEC24B, SEC24D, SEC31A, SEMA6A, SFT2D1, SGCE, SH3GL2, SHANK2, SIRAL2, SLC16A4, SLC25A12, SLC25A25, SLC25A42, SLC35E1, SLC47A1, SLC8A1, SLC9A8, SLTM, SMAD1, SMAD5, SMAD6, SNU13, SNX8, SNX9, SORBS2, SPATA7, SPOCK3, SPOP, SPP1, SRGAP3, SRP72, SSBP1, SSX2IP, STAG1, STIP1, STK24, STX3, SUZ12, SYNGR1, TAF15, TBC1D12, TBPL1, TBX2, TCF4, TENM2, TGFB2, TGM2, THG1L, THSD7B, TMEFF1, TMEM138, TMEM168, TMEM44, TMX1, TNS3, TOMM22, TPP2, TRA2B, TRMT10B, TRPM8, TSPAN14, TSPOAP1, TTC7B, UBR7, UGP2, ULK4, USP36, VWA3A, VWC2L, WASHC4, WIF1, XKR8, XPO4, XPOT, ZBTB40, ZDHHC7, ZFAND1, ZFAND3, ZFC3H1, ZFHX3, ZKSCAN8, ZMYM1, ZNF248, ZNF618, ZNF653, ZNF672, ZNF704, ZNF791

Column: IMT2-9999-e70198-s002.xlsx-Table_S8-Unnamed_1
Genes (342): ABCB7, ABCD1, ACE2, ACOT9, ACSL4, ACTRT1, AFF2, AGTR2, AIFM1, AKAP4, ALAS2, AMMECR1, AMOT, AP1S2, APEX2, APOO, APOOL, AR, ARAF, ARHGAP4, ARHGAP6, ARHGEF6, ARL13A, ARMCX2, ARMCX3, ARMCX6, ARR3, ARX, ASB11, ASB9, ATG4A, ATP11C, ATP1B4, ATP2B3, ATP6AP2, ATP7A, ATRX, AVPR2, BCAP31, BCORL1, BEX5, BGN, BMX, BRCC3, BRWD3, BTK, CA5B, CACNA1F, CAPN6, CASK, CCDC120, CCDC22, CCNB3, CD99L2, CDK16, CDKL5, CDX4, CENPI, CETN2, CFP, CHM, CHRDL1, CHST7, CITED1, CLCN4, CLCN5, CNKSR2, COL4A5, COL4A6, CSTF2, CTPS2, CUL4B, CXCR3, DCX, DGAT2L6, DIAPH2, DKC1, DLG3, DOCK11, DRP2, DUSP9, DYNLT3, EBP, EDA, EGFL6, EIF1AX, ELF4, ENOX2, ERCC6L, F8, F9, FAM120C, FAM133A, FAM199X, FANCB, FGD1, FGF16, FMR1, FOXO4, FOXP3, FOXR2, FRMD7, FTSJ1, FUNDC1, FUNDC2, G6PD, GAB3, GABRA3, GABRE, GATA1, GDPD2, GEMIN8, GJB1, GLRA2, GNL3L, GPC3, GPC4, GPKOW, GPM6B, GPR119, GPR50, GPRASP1, GPRASP2, GRIA3, GRIPAP1, GRPR, GSPT2, HAUS7, HCCS, HDAC6, HEPH, HS6ST2, HSD17B10, HTATSF1, HTR2C, HUWE1, IDH3G, IGSF1, IKBKG, IL13RA1, IL13RA2, IL1RAPL1, IQSEC2, IRAK1, IRS4, ITM2A, KDM5C, KDM6A, KLF8, KLHL15, KLHL4, L1CAM, LAMP2, LAS1L, LHFPL1, LONRF3, LPAR4, LRCH2, MAGEB10, MAGED1, MAGEH1, MAGIX, MAGT1, MAOB, MAP3K15, MAP7D2, MBNL3, MCF2, MECP2, MED12, MED14, MID1, MID1IP1, MID2, MMGT1, MORF4L2, MOSPD2, MPP1, MSL3, MSN, MTM1, MTMR1, NAA10, NAP1L2, NDP, NDUFA1, NDUFB11, NHS, NHSL2, NKAP, NKRF, NLGN3, NOX1, NR0B1, NSDHL, NUP62CL, NXT2, OCRL, OGT, OTC, OTUD5, OTUD6A, PAGE2B, PCDH19, PCSK1N, PCYT1B, PDHA1, PDK3, PDZD11, PDZD4, PFKFB1, PGK1, PGRMC1, PHF8, PHKA1, PHKA2, PIGA, PIM2, PIN4, PIR, PJA1, PLP1, PLP2, PLS3, PLXNB3, PNCK, POF1B, PORCN, POU3F4, PPEF1, PPP1R3F, PQBP1, PRDX4, PRICKLE3, PRPS2, PRRG1, PRRG3, PSMD10, RAB33A, RAB9A, RAB9B, RAI2, RAP2C, RBBP7, RBM10, RBM41, RBMX2, REPS2, RGN, RIBC1, RIPPLY1, RLIM, RNF128, RP2, RPS6KA3, RPS6KA6, RRAGB, RS1, S100G, SASH3, SAT1, SCML2, SERPINA7, SH2D1A, SH3KBP1, SHROOM4, SLC25A14, SLC25A43, SLC35A2, SLC6A8, SLC7A3, SLC9A6, SLC9A7, SLITRK2, SLITRK4, SMARCA1, SMC1A, SMS, SNX12, SOX3, SPIN3, SRPK3, SRPX, SSR4, STAG2, SYAP1, SYN1, SYP, SYTL5, TAB3, TAF7L, TAF9B, TBC1D25, TBX22, TCEAL1, TCEAL8, TCEANC, TEX11, TFE3, THOC2, TIMM17B, TIMM8A, TIMP1, TMEM164, TMEM185A, TNMD, TREX2, TRMT2B, TRPC5, TSC22D3, TSPYL2, TSR2, UBA1, UBE2A, UPF3B, UPRT, USP11, USP51, UXT, VBP1, VGLL1, VSIG4, WDR13, WNK3, WWC3, XIAP, XK, XKRX, YIPF6, ZBTB33, ZC3H12B, ZC4H2, ZCCHC13, ZDHHC15, ZDHHC9, ZIC3, ZMAT1, ZNF157, ZNF182, ZNF280C, ZNF449, ZNF711
